Source: Rummagene, which extracts columns of genes from supplementary tables. Genes are given as human symbols even where the study used another organism, and not in the table's order.

Genes (24): IL17A, LTB, IL33, NCR2, IL22, IL10, IL2, IL4, IL5, KLRC1, IL3, NAMPT, IL17C, OSM, TBX21, MIF, IL6, IL7, IL17F, LTA, IL13, FOXP3, IL18, IL26
Column: elife-68958-fig2-figsupp1-data8.xlsx-Sheet1-Unnamed_1; elife-68958-fig2-figsupp1-data8.xlsx-Sheet1-Unnamed_10
Caption: Excel file of RT-PCR measurements and description of statistical tests for panel H

Genes (14): IL13, IL17C, IL3, IL26, IL18, IL4, IL2, IL6, IL17F, IL5, IL22, IL10, IL7, IL17A
Column: elife-68958-fig2-figsupp1-data9.xlsx-Sheet1-IL-1α
Caption: CCL20 forward, 5'-AAGTTGTCTGTGTGCGCAAATCC-3'; reverse, 5'-CCATTCCAGAAAAGCCACAGTTTT-3'. Other primers used in the array were listed in **Figure 2—figure supplement 1—source data 9**  Excel file of RT-PCR primers list for panel H

Paper: PMC8315805
